Paper: PMC8062105
Source: Rummagene, which extracts columns of genes from supplementary tables. Genes are given as human symbols even where the study used another organism, and not in the table's order.

Column: pone.0248429.s006.xlsx-DMR-gene; pone.0248429.s006.xlsx-CpG-name
Caption: Analysis with Bumphunter identified 215 significant DMRs from 2,747 candidate “bumps” (**S1 Table**)  DMRs for SS and their annotations.(A) The DMRs listed satisfy fwerArea ≤ 0.05 with least two CpG sites. The location relative to the DMR’s closest gene are listed in the “gene” and “region” columns respectively. The column “value” is the average linear regression coefficients across DMR CpG sites, “area” is the absolute sum of linear regression coefficients for DMR CpG sites, “fwerArea” is the proportion of bootstraps with at least one candidate DMR area greater than observed DMR area, and “p.valueArea” is proportion of bootstraps with maximum bump area exceeding the observed area. For CpG site “island location”, “N_Shore” = north shore, “S_Shore” = south shore, “N_Shelf” = north shelf, and “S_Shelf” = south shelf, and “OpenSea” = open sea. (B) CpG probes corresponding to each DMR.(XLSX)  Click here for additional data file
Genes (190): NBPF20, TRPC6, TRIM44, WNK4, ARHGEF33, IER3, CLSTN1, ACACA, TRIM2, HTR1A, XAF1, GRB7, EVL, KNDC1, C1QTNF1, IFI44L, LMNTD1, ZNF704, ELMOD1, LY75-CD302, KLKB1, GBP4, CD6, LCP2, CMYA5, RELN, HLA-B, DZIP1, ATP1B2, CDC73, ZNF577, IRF6, IKZF1, EDN3, PIK3CD, WNT9B, COBL, PSMB9, LRP5, JPH3, ZBTB8B, CASP6, KCNB1, FOXE3, CCDC80, TNF, CACNB2, S100A16, KRT222, CALD1, NDRG1, ATP10A, CYREN, BRINP2, PID1, CD59, VWC2, HLA-E, PER2, ERBB2, SIK1, TOLLIP, ROCK2, SLC34A2, NLRC5, TJP1, PXDN, RIN2, NFIA, ANKHD1-EIF4EBP3, FGD4, PSTPIP2, SOX5, ZNF502, CD302, ZNF462, COL25A1, PFN2, BCL9, TMEM171, ALKAL2, RBFOX2, CCR7, ABCB1, DAD1, DOCK2, SLC15A2, NLRP3, LDLRAD4, NFKBIL1, RNF39, DGKZ, STAT3, PRDM13, SLC39A13, ADCY9, GRAMD1B, NCKAP1L, TAFA4, EYA2, APCDD1, CELF4, KLF15, ZFP42, BRD4, GRAP2, GLI2, AFF3, ZNF385B, LMNA, ARL13B, TFAP2A, SLC16A12, WIPI1, TAGAP, TUBGCP2, ZMYND8, PBX1, AIM2, HTT, AMER3, TAPBP, DUSP6, IQCN, HAP1, TRIM15, ARHGAP25, FAXDC2, MOV10, ISYNA1, GNRH2, SLC6A4, STEAP2, PLEKHA1, HECTD1, POPDC3, ZC3H12D, NEUROG2, ADGRA1, FAM3B, RASAL3, LTA, SPIDR, KIF19, RWDD2A, CBFA2T2, SLITRK6, TBX3, DOCK9, HOXB3, MMP2, AIP, SLC43A3, VPS13D, TBX2, BAZ2B, DOK5, FAM13A, ACOX3, GALR1, ADGRF1, PSMB8, KBTBD11, CLPTM1L, FAM180A, CHLSN, PRKRIP1, GSX1, MGP, RIIAD1, ADAMTS17, ETS1, CYTIP, TENT4A, TAP1, RBMS1, MIA2, CLDN3, PCDHA9, FBXL13, GALNT9, PLA2G7, VGLL4, MTUS1, SHC1, RAB11FIP3, RNF157, CTNND1, NR2F2, LYST

Column: pone.0248429.s010.docx-0-Gene; pone.0248429.s007.docx-0-Gene
Caption: 131 subjects were retained. Both M-values and β-values were used in subsequent analyses (see **S1 Text**)  (DOCX)  Click here for additional data file
Genes (26): TNPO3, HLA-DRA, HLA-DQA1, HTR2A, STAT4, PRCC, TNFAIP3, IRF5, HLA-DQB1, SHISA9, RELN, BLK, ITSN2, IL12A, CCDC174, HLA-DQA2, GRIP2, NFAT5, SH2D2A, DGKQ, TNIP1, CXCR5, NACC2, HLA-DRB1, PDE8B, MIS18BP1
